Paper: PMC13770662
Gene lists read by software from the paper's tables and supplementary files (Rummagene). Names were converted to human gene symbols, whatever the organism studied; row order is not kept.

Column: mmc4.xlsx-Table_S8-Unnamed_7
Genes (346): CYP26A1, RASSF2, CFB, SERPINE1, CD52, ARRDC2, MPEG1, PTGIS, JAML, EOMES, P2RY10, RUNX1, PDPN, SCN2B, SPP1, RGS1, EHBP1L1, ADAM8, STAT4, S100A6, SCIN, OGT, RIMKLB, C6, FAR1, CD6, KLF15, PTPRC, ARHGAP4, LRCH4, PTPN7, CCL17, TRAF3, ITGB7, GZMK, FMNL1, ILRUN, CORO1A, GPR82, CYFIP2, MAP4K1, PMEPA1, GXYLT2, ADAM19, CPN2, SPON1, ACOT12, CTSW, GJC1, RAB27A, DEF6, GAA, NR4A3, NFATC2, VIM, AFF3, PRKCH, TRERF1, EGFR, APOB, GUCY1B1, TNIK, CHD3, ARHGEF26, PVRIG, CD72, PDE7A, LSP1, A4GALT, CD96, PAPLN, TMEM74, LAMA4, TRAF5, SEPTIN6, SLC4A7, FABP5, FNDC1, SAMD3, IL16, PRKCB, FCHO1, CD1E, KDM5D, HEY2, TSPAN5, STEAP3, LXN, GEM, TMEM273, PCP4L1, NES, EVI2A, PRDM1, TMC6, TIGIT, MALT1, ETS1, MYO1F, SLC13A5, TRPS1, ARHGAP45, PYGB, SMPDL3B, DHRS11, LCP2, ARHGAP18, C2, ABCA7, VDR, AHI1, STAC, LIMD2, PGLYRP2, NDRG1, PLP2, UBXN11, MICAL1, GJA1, TMEM120B, TREM2, SULF1, PLEKHO2, TAT, GNA15, FBLIM1, STK17A, NARF, CYP4F3, UBASH3A, SLC5A6, HPSE, C4A, CDC25B, ARHGAP30, CLMP, ACP5, CHST3, TMSB4X, PI15, FYN, SSPN, DPYSL3, CYTIP, FURIN, SPOCK2, GLIPR1, SLAMF6, GALNT7, PLCG1, WAS, SNRPN, KIAA0040, ZHX3, OLFML2B, CXCR6, DUOX2, ZNF831, CNN2, TGFB1, C9, SRGN, SYTL2, HRH1, CD28, ABCG5, ZNF862, C3, IPCEF1, NPHS1, DAPL1, LRP5, LTB, LPIN2, CRISPLD1, IGDCC4, SLC39A10, FAM217B, INSR, ITGA8, IL18R1, IL10RA, RASAL3, SEMA4A, CARMIL2, MYO5B, LBH, LAT, PHYHD1, RFTN1, PI16, TNFSF11, PRRX1, COXFA4L3, STK17B, ADAMDEC1, RGS10, IL2RA, ENTPD8, MAP1B, SASH3, PCDH7, CCL5, NIBAN2, CFI, VWA8, TREH, CDA, FLI1, LBP, CD3E, KSR1, NIBAN1, PKIB, ARHGEF5, TESPA1, CCDC88C, RGS2, COL8A1, APH1B, KLK7, ERC1, IL27RA, MARVELD3, MMP2, SLAMF8, LPXN, KIF16B, GPR65, CD8B, GPR183, LAPTM5, COL5A3, EPG5, C1orf54, LCK, HPX, MYO5A, ICOS, PCSK6, MSC, ACSS1, ABTB3, ABI3BP, CD3D, GPR174, F5, LGALS1, ARHGDIB, TRAT1, ITGA4, LFNG, CYP2D6, CD37, IL34, SFRP1, PTPRCAP, MLLT3, SLC12A2, ABCG8, SFRP2, MMP9, ABCC6, TBC1D10C, DST, RUNX2, ENPP2, SEPTIN1, LUM, RINL, LGALS3, B3GAT1, CCL22, DENND5B, DGKA, FCMR, RASGRP1, SYT13, GNLY, APCS, CD69, STK26, NEDD4, RAB37, XDH, ADAM12, SAP25, INTS6L, DOCK11, A2M, SIT1, LPL, PLG, ADAM33, IRAG1, SKAP1, JAKMIP1, SLA2, PLAT, GATA3, QSOX1, ATP8A1, RAC2, JAK3, CD8A, PTGFRN, RASA2, S1PR2, PCED1B, CD27, MAN1C1, FAR2, SLC12A1, CD1B, MYOF, ACAP1, CXCL14, CA4, TGM2, CD5, GLS, CD84, CD209, NLRC3, PKM, FILIP1L, CD226, FCRL4, TRAF1, HABP2, CXCR4, CLEC4F, CATSPERG, ITK, EMP3, VOPP1, TOX, GPR34, KLRK1, CEP170, SPN, FZD4, EEIG1, IKZF1, PTPRE, FMNL3

Column: mmc5.pdf-6-Unnamed_10
Genes (5): FGFBP1, MMP13, S100A2, AFP, COL11A1
